Paper: PMC7851423 (part 1 of 4)
Source: Rummagene, which extracts columns of genes from supplementary tables. Genes are given as human symbols even where the study used another organism, and not in the table's order.

Column: mmc5.xlsx-Normal-like-Table_S4_The_TF-target_pairs_enriched_TF-binding_motifs_for_the_normal_epithelial_cells_and_the_five_molecular_subtypes
Caption: the enrichment score (ES) >1 was considered as significant TF-target pairs for GRN construction (**Tables S4**)  Table S4. The TF-target pairs enriched TF-binding motifs for the normal epithelial cells and the five molecular subtypes
Genes (65): AHR, ARNT, ATF3, ATF4, ATF6, BCLAF1, CHD2, CREB1, CRX, DDIT3, EHF, ELF3, ELF5, ELK4, ETV6, FOS, FOSB, FOXJ3, FOXK1, FOXP1, GMEB1, HDAC2, HIF3A, HMGB1, IRF1, JUN, JUNB, JUND, KDM5A, KLF6, MAFF, MYC, NANOG, NFE2L2, NFIB, PKNOX1, PPARD, PRNP, PSMD12, RAB14, RAD21, RBBP5, RBPJ, REL, SP4, SPIB, STAT2, STAT3, TAF7, TF, TFAP2A, TFDP2, TGIF1, TPI1, TRPS1, XBP1, YBX1, ZFP42, ZNF117, ZNF37A, ZNF43, ZNF445, ZNF490, ZNF554, ZSCAN12

Column: mmc5.xlsx-Normal-like-Unnamed_1
Genes (1940): AAK1, AAMP, AASS, ABCA9, ABHD11, ABI1, ABI2, ABL2, ABRACL, ACADVL, ACAP2, ACBD3, ACBD5, ACOX1, ACP1, ACTB, ACTG1, ACTN1, ACTN4, ACTR3, ADAM17, ADAR, ADAT1, ADIPOR1, ADRA1A, AEBP2, AFG2A, AHI1, AHNAK, AHR, AHSA1, AICDA, AIFM1, AIPL1, AK2, AK3, AK4, AKAP9, AKIP1, AKIRIN1, ALDOA, ALG1, AMD1, AMFR, ANAPC11, ANAPC16, ANAPC5, ANGEL2, ANKLE1, ANKRD10, ANKRD12, ANKRD16, ANKRD40, ANKS4B, ANP32A, ANP32E, ANXA1, ANXA2, ANXA5, ANXA7, AOPEP, AP1G1, AP1S3, AP2M1, AP3M1, AP3S2, AP4E1, AP4S1, AP5B1, API5, APLP2, APMAP, APOL1, APOL2, APOL4, APOOL, APP, APPL1, AQP6, ARCN1, ARF1, ARF4, ARF5, ARF6, ARFIP2, ARGLU1, ARHGAP1, ARHGAP26, ARID1B, ARID4B, ARID5B, ARL6IP5, ARLN, ARMC9, ARMH3, ARNT, ARPC2, ARPC3, ARPC4, ARPC5, ARPP19, ARRDC3, ARSA, ARSB, ASB11, ASB6, ASB8, ATCAY, ATF3, ATF4, ATF6, ATG12, ATG14, ATL2, ATM, ATP1A1, ATP1B1, ATP1B2, ATP1B4, ATP5F1A, ATP5F1B, ATP5F1C, ATP5F1E, ATP5MC1, ATP5MC2, ATP5MC3, ATP5ME, ATP5MG, ATP5MJ, ATP5MK, ATP5PD, ATP5PF, ATP5PO, ATP6AP1, ATP6AP2, ATP6V0A2, ATP6V0C, ATP6V0E1, ATP6V1A, ATP6V1G1, ATRAID, ATRX, ATXN3, AUP1, AXL, AZIN1, B2M, B3GALNT2, B4GALT1, BAG4, BANF1, BAZ2B, BBS5, BCAP31, BCCIP, BCL10, BCL11A, BCL2L15, BCLAF1, BIRC2, BLOC1S2, BLOC1S6, BLZF1, BMP7, BMPR2, BNIPL, BPNT2, BPTF, BRD2, BRD3, BRIP1, BRIX1, BRK1, BSG, BTF3, BTF3L4, BUB3, BUD31, BZW1, BZW2, C11orf58, C12orf57, C17orf75, C19orf53, C1QBP, C1RL, C1orf174, C1orf198, C1orf210, C1orf56, C2orf68, C5orf24, C6orf62, C8orf33, C9orf78, C9orf85, CABP4, CACUL1, CACYBP, CALCOCO2, CALD1, CALM1, CALM2, CALR, CALU, CAMK2D, CAMLG, CAMTA1, CANX, CAP1, CAPZA2, CAPZB, CARD6, CARD8, CASP2, CASP8, CAST, CAV2, CBFA2T2, CBX3, CBX5, CC2D1B, CCDC124, CCDC125, CCDC47, CCDC69, CCL22, CCL5, CCN1, CCNC, CCNI, CCNL1, CCNL2, CCR6, CCSER2, CCT2, CCT4, CCT5, CCT6A, CCT8, CD151, CD164, CD24, CD46, CD47, CD63, CD68, CD82, CD84, CD9, CD96, CDC123, CDC40, CDC42, CDC42SE1, CDC42SE2, CDC50A, CDC5L, CDCP1, CDH23, CDHR3, CDKAL1, CDV3, CEBPZ, CEP19, CEP68, CFAP263, CFLAR, CHCHD2, CHD1, CHD2, CHD4, CHD7, CHM, CHMP1B, CHMP2A, CHMP2B, CHP1, CHRNA5, CHRNB1, CHST6, CHTOP, CIRBP, CKS1B, CLDN4, CLEC7A, CLIC1, CLIC4, CLK1, CLN8, CLNS1A, CLSPN, CLTA, CLTC, CMAS, CNN3, CNNM3, CNOT1, CNOT7, CNP, CNPY2, CNTLN, COA1, COMMD2, COMMD3, COMMD6, COMMD9, COPA, COPB1, COPB2, COPE, COPG1, COPS6, COQ10B, CORO2A, COX16, COX18, COX20, COX4I1, COX5B, COX6A1, COX6B1, COX7A2, COX7B, COX7C, COX8A, COXFA4, CPNE1, CPSF2, CREB1, CRIPT, CRK, CRKL, CRX, CRYAB, CSDE1, CSNK1A1, CSNK1G1, CSRP1, CTBP1, CTNNA1, CTNNB1, CTNND1, CTTN, CUTA, CWC15, CWC25, CWF19L1, CXADR, CXorf38, CYB561D1, CYB5D2, CYB5R3, CYC1, CYCS, CYFIP1, CYP1A2, CYP4V2, CYP51A1, CYTH2, DAAM1, DAD1, DAP3, DARS1, DAZAP2, DBI, DBT, DCAF10, DCAF16, DCAF6, DCAF7, DCAF8, DCAKD, DCP1A, DCTN5, DCUN1D1, DDA1, DDIT3, DDOST, DDX17, DDX18, DDX21, DDX3X, DDX47, DDX5, DEDD, DEGS1, DEK, DENND6A, DENR, DFFA, DGKE, DGUOK, DHODH, DHTKD1, DHX15, DHX30, DHX33, DIABLO, DIP2A, DIPK2B, DIS3, DIS3L, DLD, DLG5, DNAAF10, DNAJA1, DNAJB1, DNAJB11, DNAJC16, DNAJC22, DNAJC3, DNAJC8, DNM1L, DNTTIP2, DPP9, DPYSL2, DPYSL5, DSC2, DSC3, DSG2, DSG3, DSP, DST, DSTN, DTD2, DTWD2, DTX3L, DUSP1, DYNC1I2, DYNLL1, DYNLT1, EAF1, ECE1, ECH1, ECT2, EDF1, EEF1A1, EEF1B2, EEF1D, EEF1G, EEF2, EEF2K, EFNA1, EFNA5, EGR1, EHF, EID1, EIF1, EIF1AD, EIF1AX, EIF2A, EIF2S1, EIF2S2, EIF2S3, EIF3A, EIF3C, EIF3D, EIF3E, EIF3H, EIF3L, EIF3M, EIF4A1, EIF4A2, EIF4A3, EIF4B, EIF4EBP1, EIF4EBP2, EIF4G2, EIF4H, EIF5, EIF5A, EIF5A2, EIF5AL1, EIF5B, EIF6, ELF3, ELF5, ELP2, EMC4, EML4, EMP2, ENAH, ENPP1, ENSA, ENTPD4, ENY2, EPCAM, ERCC4, ERGIC2, ERGIC3, ERH, ERLIN2, ERP44, ERRFI1, ETF1, ETNK1, ETV6, EVI5, EXD1, EXOSC6, EYA3, EZR, F11R, F2R, F3, FAM114A1, FAM117B, FAM177A1, FAM204A, FAM217B, FAM76A, FANCD2, FAU, FBLIM1, FBXL18, FBXL20, FBXO21, FBXO32, FBXO45, FBXW2, FCAR, FCF1, FDFT1, FDPS, FGD4, FGF5, FGFR2, FKBP14, FKBP1A, FKBP2, FKBP5, FKBP9, FLCN, FLNA, FLVCR1, FMN1, FNBP1L, FNDC3B, FNIP1, FOS, FOSB, FOXJ3, FOXK1, FOXO3, FOXP1, FOXP4, FOXRED2, FRRS1, FTH1, FTL, FUBP1, FUS, FUT6, FXYD3, FYRD1, FZD2, FZD3, G3BP1, G3BP2, GABARAP, GABRP, GALNT6, GANAB, GAPDH, GARRE1, GATAD1, GATAD2B, GCC2, GDAP2, GDI2, GDPD1, GEMIN8, GFOD2, GFPT1, GGA2, GGNBP2, GGPS1, GGT6, GHITM, GIGYF1, GK5, GLG1, GLIPR1L2, GLTP, GLUL, GNAI3, GNAS, GNE, GNG4, GNG5, GNL3, GNL3L, GNPNAT1, GNS, GOLGA2, GOLGA3, GOLGA8B, GOLGB1, GOLM2, GOLT1B, GORASP2, GOSR1, GP2, GPBP1, GPBP1L1, GPLD1, GPR155, GPR161, GPR82, GPX1, GPX4, GRB2, GRHL2, GRIPAP1, GSDMA, GSG1, GSN, GTF2H2C, GTF2H3, GTF2H5, GTPBP10, GTPBP3, GTPBP4, GUK1, H1-0, H2AC19, H2AZ1, H3-3A, H3-3B, H3-5, HADHB, HAUS3, HAUS5, HAVCR2, HBS1L, HCAR1, HDAC2, HDLBP, HEATR5A, HECA, HELZ, HERPUD1, HES1, HES2, HEXIM1, HIF1A, HIF3A, HIGD1A, HINT1, HINT3, HIP1, HIPK3, HM13, HMGB1, HMGCS1, HMGN1, HMGN2, HNRNPA0, HNRNPA1, HNRNPA2B1, HNRNPA3, HNRNPC, HNRNPD, HNRNPDL, HNRNPF, HNRNPH1, HNRNPH2, HNRNPH3, HNRNPK, HNRNPL, HNRNPM, HNRNPR, HNRNPU, HNRNPUL1, HOMEZ, HP1BP3, HPSE, HSBP1, HSD17B13, HSP90AA1, HSP90AB1, HSP90B1, HSPA14, HSPA1A, HSPA1B, HSPA5, HSPA8, HSPA9, HSPD1, HSPE1, HYDIN, HYPK, IAPP, IARS1, ICA1L, IDH3B, IDO1, IDS, IFIT3, IFITM3, IFNGR1, IFNLR1, IFRD1, IFT54, IGF1, IKZF3, IL10, IL11, IL12RB1, IL17RD, IL6R, ILF2, ILF3, ING5, INIP, INPP5B, INSR, IP6K2, IPO9, IQCK, IQGAP1, IRAK4, IRF1, IRF2BPL, IRF6, IRGQ, ISCU, IST1, ITGA6, ITGB1, ITGB8, ITM2B, ITPK1, ITPRIPL2, IVNS1ABP, JMJD1C, JMJD6, JOSD1, JUN, JUNB, JUND, JUP, KBTBD12, KBTBD6, KCMF1, KCNA7, KCNE4, KCNJ11, KCNJ5, KCTD20, KDELR2, KDM5A, KDM5B, KIAA1143, KIAA1191, KIAA1217, KIF18B, KIF1B, KIF1C, KIF3A, KIF5B, KIN, KLF10, KLF6, KLHL24, KLHL28, KLRD1, KMT2E, KPNA1, KPNA2, KPNA4, KPNA6, KPNB1, KRAS, KREMEN1, KRR1, KRT17, KRT18, KRT19, KRT23, KRT7, KRT8, KRTCAP2, KTN1, L1TD1, L2HGDH, LAIR1, LAMP2, LAMTOR2, LAMTOR4, LAPTM4A, LARP4B, LARS1, LDHA, LDHB, LDLR, LEPR, LEPROT, LETM1, LGALS1, LIAS, LILRB3, LIMS1, LIN28A, LIN52, LIN7C, LITAF, LLPH, LMNA, LMOD3, LPCAT3, LPIN3, LPP, LRATD2, LRP6, LRPAP1, LRPPRC, LRRC47, LRRC57, LRRC58, LRRC59, LRRFIP1, LRTOMT, LSG1, LSM14A, LSM3, LTAP1, LUC7L2, LUC7L3, LY6E, LYRM2, LYRM7, LYZ, M6PR, MAB21L3, MACC1, MACF1, MAFF, MAGED2, MAGOHB, MANSC1, MAP1B, MAP3K13, MAP3K9, MAPK1IP1L, MAPRE1, MARCHF6, MARCHF7, MARCKS, MATR3, MBNL1, MBOAT1, MBOAT2, MCFD2, MCL1, MCTS1, MCUR1, MDH1, MDH2, MDK, MDM2, MDM4, ME2, MEAF6, MEAK7, MED18, MED21, MED29, MEFV, METTL21A, METTL2A, METTL2B, METTL8, MFGE8, MFSD11, MGP, MGST1, MICOS10, MIDEAS, MIER1, MIF, MKLN1, MLANA, MLF1, MLF2, MLLT6, MMADHC, MMS22L, MOB3A, MOB4, MOBP, MOCS3, MOG, MON2, MORF4L1, MORF4L2, MPC2, MPL, MPZL1, MR1, MREG, MRO, MRPL13, MRPL14, MRPL20, MRPL33, MRPL42, MRPL49, MRPL51, MRPL55, MRPS10, MRPS16, MRPS21, MSMO1, MSRB3, MTA2, MTAP, MTDH, MTF1, MTFMT, MTG2, MTMR9, MTPAP, MTRFR, MTX3, MXD1, MYADM, MYC, MYH9, MYL12A, MYL12B, MYL6, MYLK3, MYO10, N4BP2L2, NAA15, NAA20, NAA40, NAA50, NACA, NAIF1, NAMPT, NAP1L1, NAP1L4, NAPA, NARS1, NASP, NCBP1, NCBP2, NCOA7, NCOR1, NCSTN, NDFIP1, NDRG2, NDRG3, NDUFA1, NDUFA11, NDUFA13, NDUFA5, NDUFAB1, NDUFB10, NDUFB2, NDUFB3, NDUFB4, NDUFB6, NDUFB7, NDUFB9, NDUFC1, NDUFS2, NDUFS5, NDUFS8, NDUFV1, NDUFV3, NEDD4L, NEDD8, NEDD9, NEK2, NEK8, NELFCD, NELFE, NFAT5, NFE2L2, NFIA, NFIB, NFKBIA, NFKBIB, NFKBIZ, NFX1, NGRN, NHP2, NHSL1, NICN1, NIPBL, NKTR, NLRC3, NLRP12, NME1, NME2, NME6, NOL12, NOL7, NOL9, NOLC1, NOM1, NONO, NOP56, NOP58, NPC2, NPEPPS, NPIPB5, NPM1, NPTN, NR4A1, NR6A1, NRIP3, NRXN3, NT5DC3, NUAK2, NUBPL, NUCKS1, NUCLEOLIN, NUDC, NUDT19, NUFIP2, NUGGC, NUP43, NUP50, NUP62, NUTF2, NWD1, NXN, NXPE3, OAT, OAZ1, OCLN, ODAPH, ODF2L, OGDH, OGFOD1, OGT, OLA1, OPA3, OPHN1, ORAI2, ORC4, ORC6, OS9, OSBPL2, OSER1, OSMR, OST4, OSTC, P4HB, PABIR3, PABPC1, PACSIN2, PADI2, PAFAH1B2, PAFAH2, PAG1, PAICS, PAIP1, PAIP2, PAN3, PAPOLA, PAPOLG, PAPSS1, PARD6B, PARP14, PCBP1, PCBP2, PCDH11Y, PCDHB9, PCGF5, PCM1, PCMT1, PCNP, PDAP1, PDCD4, PDCD5, PDCD6, PDE4C, PDE6A, PDIA3, PDIA4, PDIA6, PDK3, PDLIM5, PDP2, PDSS2, PDXDC1, PELI1, PER2, PERP, PET100, PEX2, PEX26, PFAS, PFDN2, PFN1, PGAM5, PGCKA1, PGK1, PGPEP1, PHACTR2, PHACTR4, PHAX, PHB2, PHC3, PHIP, PHKG2, PHLDA1, PHPT1, PIGR, PIGW, PIGY, PIK3C2A, PIK3C2B, PIK3CD, PIN1, PITPNB, PIWIL2, PLA2G12A, PLEKHA1, PLEKHA2, PLEKHA5, PLEKHM3, PLIN3, PLK2, PLS3, PM20D2, PNISR, PNMA2, PNN, PNO1, PNPT1, PNRC2, POGLUT3, POGZ, POLD4, POLH, POLR2F, POLR2G, POLR2J3, POLR2K, POMP, PPARD, PPEF2, PPFIBP1, PPIB, PPID, PPIE, PPIG, PPM1B, PPM1D, PPM1K, PPP1CA, PPP1CB, PPP1R12A, PPP1R12B, PPP1R15A, PPP1R15B, PPP1R3B, PPP2CA, PPP2R1A, PPP2R2A, PPP6R3, PRDX1, PRDX2, PRDX6, PRELID1, PRELP, PRKAR1A, PRKCA, PRKRA, PRMT1, PRMT2, PRNP, PROM1, PRP4K, PRPF39, PRPS2, PRPSAP1, PRR13, PRRC2C, PRXL2A, PSMA1, PSMA3, PSMA4, PSMA6, PSMB1, PSMB2, PSMB3, PSMB4, PSMB5, PSMB6, PSMB7, PSMC5, PSMD11, PSMD12, PSMD2, PSMD4, PSMD8, PSME1, PSME2, PSME3, PSME4, PSPH, PTBP2, PTCD1, PTCHD4, PTGES3, PTGES3L, PTMA, PTPN14, PTPN2, PTPRF, PTPRK, PTPRS, PUM1, PUM2, PXMP4, PYURF, QPCTL, QRSL1, RAB10, RAB11A, RAB11FIP1, RAB14, RAB18, RAB1A, RAB21, RAB22A, RAB27A, RAB2A, RAB33B, RAB3B, RAB3D, RAB3IP, RAB5B, RAB5C, RAB6A, RAB7A, RAB8A, RABGAP1L, RABL2A, RAD1, RAD21, RAD23A, RAD52, RAN, RANBP1, RANBP2, RAP1B, RAP2B, RB1CC1, RBBP4, RBBP5, RBIS, RBL1, RBM17, RBM25, RBM3, RBM34, RBM39, RBM43, RBM48, RBM6, RBM7, RBM8A, RBMS2, RBMX, RBPJ, RBX1, RC3H1, RCN1, RDH10, REEP3, REL, RELL1, REXO2, RFC2, RFT1, RGPD5, RGS2, RHD, RHEB, RHOB, RIN2, RINL, RLIM, RND3, RNF114, RNF14, RNF141, RNF157, RNF168, RNF170, RNF2, RNF222, RNF41, RNF7, RNPS1, RO60, ROMO1, RPL10, RPL10A, RPL11, RPL12, RPL13, RPL13A, RPL15, RPL17, RPL18A, RPL19, RPL21, RPL22, RPL23, RPL23A, RPL24, RPL26, RPL28, RPL3, RPL30, RPL31, RPL32, RPL34, RPL35, RPL35A, RPL36, RPL36AL, RPL37, RPL37A, RPL38, RPL39, RPL4, RPL41, RPL5, RPL6, RPL7, RPL7L1, RPL8, RPL9, RPLP0, RPLP1, RPLP2, RPN2, RPP14, RPP30, RPS10, RPS11, RPS12, RPS13, RPS14, RPS15, RPS16, RPS17, RPS18, RPS19, RPS2, RPS20, RPS21, RPS23, RPS24, RPS26, RPS27, RPS27A, RPS28, RPS29, RPS3, RPS3A, RPS4X, RPS5, RPS6, RPS6KA3, RPS6KA6, RPS7, RPS8, RPS9, RPSA, RRBP1, RREB1, RRM2, RRP15, RRP7A, RSL1D1, RSL24D1, RSRC2, RSU1, RTCA, RTCB, RTN3, RTN4, RUFY2, RUFY3, S1PR2, SAMD8, SAP30BP, SAR1A, SAR1B, SAT1, SBDS, SC5D, SCAF11, SCAI, SCAMP3, SCAMP4, SCARF1, SCN11A, SCPEP1, SDC4, SDE2, SDHC, SDHD, SEC13, SEC14L4, SEC22B, SEC31A, SEC61A1, SEC61B, SEC61G, SEC62, SEL1L, SEMA4F, SEPTIN11, SEPTIN7, SERBP1, SERF2, SERINC1, SERINC5, SERP1, SET, SF1, SF3B1, SF3B2, SF3B3, SF3B4, SFRP1, SFXN1, SGCB, SGPL1, SGSM1, SH2B3, SH3BGRL, SH3BP2, SIKE1, SINHCAF, SIX4, SKA1, SKIL, SKP1, SKP2, SLC12A2, SLC12A6, SLC14A2, SLC24A4, SLC25A15, SLC25A3, SLC25A34, SLC25A37, SLC30A6, SLC30A7, SLC31A1, SLC35A3, SLC35E1, SLC35E2B, SLC35E3, SLC35F1, SLC35F6, SLC36A2, SLC37A2, SLC38A1, SLC38A2, SLC39A11, SLC39A6, SLC3A2, SLC4A8, SLC50A1, SLC6A14, SLC7A11, SLC7A14, SLC9A7, SLIRP, SLU7, SMAD2, SMAD5, SMARCA5, SMARCE1, SMC3, SMC5, SMCR8, SMG1, SMIM12, SMIM14, SMIM17, SMS, SMU1, SMURF2, SMYD4, SNAP29, SNAPC1, SNIP1, SNRPB, SNRPB2, SNRPD1, SNRPD2, SNRPE, SNRPG, SNTB2, SNW1, SNX2, SOAT1, SOD1, SOD2, SOX11, SOX4, SOX9, SP100, SP4, SPAG9, SPATA13, SPATS2, SPATS2L, SPC25, SPCS3, SPDYE5, SPIB, SPINT2, SPIRE2, SPRED3, SPRYD4, SPRYD7, SPTBN1, SPTLC1, SPTLC2, SQSTM1, SRFBP1, SRP14, SRP72, SRP9, SRRM1, SRSF1, SRSF10, SRSF11, SRSF2, SRSF3, SRSF5, SRSF6, SRSF7, SS18, SSB, SSBP1, SSR1, SSR2, SSR3, SSR4, ST13, ST8SIA4, STAC2, STAG2, STAT2, STAT3, STAU1, STEAP2, STEEP1, STK17B, STK38L, STK4, STMN1, STMP1, STOM, STRAP, STRIP2, STRN3, STT3A, STX16, STX2, STYX, SUB1, SUMO1, SUMO2, SUPT16H, SUV39H2, SWSAP1, SYAP1, SYDE2, SYF2, SYNCRIP, SYNE2, SYNJ2BP, SYNPO2, SYNPO2L, SYNRG, TACSTD2, TADA2B, TADA3, TAF7, TAF9, TAGLN2, TANGO2, TANK, TARDBP, TARS2, TATDN3, TAX1BP1, TBC1D15, TBC1D24, TBCA, TBCB, TBCCD1, TBL1XR1, TCERG1, TCF7L2, TCP1, TCTN2, TECPR1, TECR, TEP1, TERF1, TFAP2A, TFAP2C, TFDP2, TFG, TGIF1, TGOLN2, THAP5, THBS1, THOC2, THRAP3, TIA1, TIAL1, TIGD1, TIMM10B, TIMM17A, TIMM23, TIMM8B, TIPE1, TIPE3, TIPRL, TLCD4, TLCD5, TLE3, TLK1, TLR10, TM4SF1, TM7SF3, TM9SF2, TMA7, TMBIM4, TMBIM6, TMCO1, TMED10, TMED2, TMED9, TMEM120B, TMEM123, TMEM127, TMEM130, TMEM14A, TMEM14B, TMEM184C, TMEM192, TMEM209, TMEM212, TMEM230, TMEM33, TMEM41B, TMEM50A, TMEM59, TMEM87A, TMEM9, TMF1, TMOD2, TMSB10, TMSB4X, TMX1, TNFRSF12A, TNFRSF9, TNFSF14, TNPO2, TOB1, TOMM20, TOMM22, TOMM5, TOR1AIP2, TOR4A, TOX4, TPD52, TPD52L1, TPI1, TPM1, TPM3, TPM4, TPMT, TPP2, TPR, TPT1, TRA2A, TRA2B, TRAF6, TRAM1, TRAPPC1, TRAPPC2, TRAPPC3, TRIM13, TRIM2, TRIM45, TRIM5, TRIOBP, TRIP13, TRMT10B, TRMT9B, TRPM7, TRPS1, TRPV1, TSC22D1, TSC22D2, TSNAX, TSPAN14, TSPAN31, TSPO, TSR1, TSTD1, TSTD3P, TTC21B, TTC39C, TTPAL, TUBA1A, TUBA1B, TUBB, TUBGCP4, TUFM, TULP4, TXLNA, TXN, TXNL1, U2AF1, U2SURP, UAP1, UBA1, UBA52, UBA6, UBAP1, UBAP2L, UBB, UBC, UBE2B, UBE2D2, UBE2D3, UBE2G2, UBE2L3, UBE2N, UBE2V1, UBE2V2, UBE2W, UBE4A, UBIAD1, UBL5, UBN2, UBOX5, UBXN2B, UBXN4, UCHL5, UFC1, UFM1, UGDH, UGGT1, UGP2, UGT8, UPF2, UQCR10, UQCR11, UQCRB, UQCRC2, UQCRFS1, UQCRH, UQCRQ, USP14, USP22, USP3, USP33, USP34, USP4, USP54, USP9X, UTP23, UTP25, VAMP2, VAMP8, VAPA, VCP, VENTX, VHL, VMA21, VMP1, VPS26A, VPS26C, VPS33A, VPS35, VPS41, VPS53, VPS72, VSIG1, VSTM4, VTA1, WAC, WASF2, WBP11, WDR1, WDR17, WDR33, WDR45, WDR55, WDR5B, WDR82, WDR83OS, WEE1, WNK1, WNT7B, WSB1, WSB2, WTAP, WWC1, WWTR1, XAF1, XIAP, XKR9, XPNPEP3, XPR1, XRCC2, XRCC5, XRCC6, XRN2, YAF2, YARS2, YBX1, YES1, YIPF5, YME1L1, YPEL5, YTHDC1, YTHDF2, YTHDF3, YWHAB, YWHAE, YWHAQ, YWHAZ, ZBTB20, ZBTB24, ZBTB3, ZBTB43, ZBTB8A, ZC3H11A, ZC3H12D, ZC3H15, ZC3H4, ZC3H6, ZC3HAV1, ZCCHC4, ZDHHC3, ZFAND5, ZFAND6, ZFP14, ZFP36, ZFP36L1, ZFP36L2, ZFP42, ZFR, ZFX, ZHX3, ZKSCAN1, ZKSCAN3, ZMAT3, ZNF106, ZNF146, ZNF160, ZNF2, ZNF207, ZNF24, ZNF250, ZNF264, ZNF276, ZNF280C, ZNF286A, ZNF292, ZNF3, ZNF329, ZNF331, ZNF333, ZNF347, ZNF417, ZNF43, ZNF430, ZNF471, ZNF483, ZNF486, ZNF492, ZNF493, ZNF526, ZNF527, ZNF528, ZNF529, ZNF532, ZNF543, ZNF548, ZNF555, ZNF562, ZNF566, ZNF587, ZNF620, ZNF621, ZNF652, ZNF655, ZNF665, ZNF674, ZNF677, ZNF706, ZNF738, ZNF765, ZNF772, ZNF780A, ZNF780B, ZNF791, ZNF793, ZNF805, ZNF814, ZNF829, ZNF841, ZNF850, ZNFX1, ZNG1A, ZNG1B, ZRANB2, ZSCAN12, ZSCAN2, ZSCAN29, ZSWIM1, ZSWIM7, ZXDC

Column: mmc5.xlsx-Basal-like-Table_S4_The_TF-target_pairs_enriched_TF-binding_motifs_for_the_normal_epithelial_cells_and_the_five_molecular_subtypes
Genes (56): ARNT, ATF3, ATF4, ATF6, BCL11A, BCLAF1, CEBPG, CHD2, CREB1, CRX, DMBX1, EGR1, EHF, ELF3, ELF5, ELK4, ETV6, FOS, FOXO3, HDAC1, HDAC2, HES1, HES2, HIF3A, IRF1, JUND, KLF6, MAFF, MYC, NFYA, PKNOX1, POU5F1, PPARD, PSMD12, RAD21, RBBP5, SHOX, SIX4, SMAD5, SMC3, SP3, SP4, SPIB, STAT1, STAT2, TAF7, TF, TGIF1, TP53, TPI1, TRPS1, UQCRB, ZNF160, ZNF43, ZNF486, ZNF550
